Paper: PMC8834750
Source: Rummagene, which extracts columns of genes from supplementary tables. Genes are given as human symbols even where the study used another organism, and not in the table's order.

Column: ijms-23-01032.nxml--Effector_Target
Caption: various aspects of lipid metabolism, such as adipogenesis, lipogenesis, and browning, in adipose tissues (**Table 1**)  Current roles of circular (circ)RNAs in adipocyte lipid metabolism and obesitySCDABHD5PPARGGC1BEZH2SREBP1PRDM16-LPLITIH5
Genes (7): ABHD5 EZH2 ITIH5 LPL PRDM16 SCD SREBF1
